Paper: PMC8957123
Gene lists read by software from the paper's tables and supplementary files (Rummagene). Names were converted to human gene symbols, whatever the organism studied; row order is not kept.

Column: 12920_2022_1220_MOESM1_ESM.xlsx-Blad1-Unnamed_1
Caption: SNPs in 34 genes were found to be eligible for downstream analyses (Additional file **1**)  Additional file 1: Table S1. A list of 845 SNPs in genes associated with hemostasis. ClinVar annotations are shown on the column farthest to the right
Genes (35): ADAMTS13 CYP2C9 F10 F11 F12 F13A1 F13B F2 F2R F2RL3 F3 F5 F7 F8 F8A1 F9 FGA FGB FGG GGCX MCFD2 PLAT PLAU PLAUR PLG PROC PROS1 SERBP1 SERPINC1 SERPINE1 TFPI THBD VKORC1 VKORC1L1 VWF
